Paper: PMC11438618
Source: Rummagene, which extracts columns of genes from supplementary tables. Genes are given as human symbols even where the study used another organism, and not in the table's order.

Column: 432_2024_Article_5957.nxml-Table_1-Gene_symbol
Genes (22): IDH1, CCND1, MDM2, TP53, CTNNB1, ARID2, PTEN, MET, BRAF, NF1, PIK3CA, NRAS, EGFR, ERBB4, FBXW7, KIT, PREX2, RAC1, CDKN2A, PPP6C, MAP2K1, CDK4
